Paper: PMC5152675
Source: Rummagene, which extracts columns of genes from supplementary tables. Genes are given as human symbols even where the study used another organism, and not in the table's order.

Column: v1.xml-Table_3-Cluster
Genes (9): C12orf57, C2, C3, C4A, C5, C6, C7, C9, SUPT20H
